Paper: PMC8145272
Source: Rummagene, which extracts columns of genes from supplementary tables. Genes are given as human symbols even where the study used another organism, and not in the table's order.

Column: bsr-41-bsr20210617.nxml--Genes
Caption: were ranked by their degree of connectivity using Network Analyzer and are listed in **Table 6**  miRNA–hub gene and TF–hub gene interactionsE2F1HCFC1SRYZFXRUNX1ESR1RESTYY1SREBF2SIN3AASH2LEGR1TTF2TP63TRIM28SPI1MYBL2SUZ12TBX3YAP1TEAD4CEBPDSOX9BMI1RCOR3LMO2TAL1FOXP1E2F4CUX1
Genes (10): ABL1 EGFR FYN HSP90AA1 PAK1 PRKCA RBX1 RPS13 SMAD3 STAT3

Column: bsr-41-bsr20210617.nxml--GeneSymbol
Genes (847): AAK1 ABCE1 ABHD11 ABHD5 ABI3BP ABL1 ABLIM1 ABR ACADVL ACER2 ACKR1 ACKR2 ACKR3 ACOX3 ACP1 ACSL4 ACTA2 ACTG2 ACTR3C ACYP1 ADAM12 ADAM15 ADAMTS1 ADAMTS9 ADAMTSL4 ADCY3 ADCY4 ADGRA2 ADHFE1 ADK AEBP1 AFAP1L2 AFF1 AGFG1 AGRN AGTR1 AHR AIF1L AKIRIN1 AKR1B15 AKTIP ALKAL2 ALPP AMD1 AMFR ANGPTL2 ANK3 ANKDD1A ANKRD9 ANTXR1 ANTXR2 ANXA4 AOC3 AP1G2 APCDD1 APLNR APOLD1 ARAP3 ARHGAP4 ARHGAP44 ARHGEF2 ARHGEF6 ARL4A ARL6IP6 ATF3 ATF4 ATG9B ATOH8 ATP1B3 ATP6V0C ATP9A AXIN2 AXL AZIN1 B2M B4GAT1 BABAM1 BCAP29 BCAT2 BET1 BEX2 BEX4 BIN1 BMP1 BORCS5 BORCS7 BPGM BRAT1 BST2 BTBD10 C1GALT1 CALD1 CAMK2G CAMK2N1 CAP2 CAPRIN1 CAPZA1 CARHSP1 CASP4 CAST CAV1 CAV2 CAVIN1 CAVIN2 CAVIN3 CBX5 CCDC3 CCDC7 CCDC9B CCL13 CCM2L CCN2 CCND1 CCND2 CCND3 CCNDBP1 CD200 CD248 CD36 CD44 CD68 CD81 CD99 CDC42EP5 CDH11 CDH6 CDO1 CDS1 CEBPB CES1 CFB CFD CGB1 CGB5 CGB7 CGGBP1 CGNL1 CHCHD10 CHD2 CHMP5 CHST3 CHTOP CITED4 CLDN14 CLDN5 CLDN7 CLDN8 CLIC3 CLIP3 CLIP4 CLK3 CLMB CLN3 CMKLR1 CMTM3 CMTM7 CNN2 CNOT12 CNRIP1 CNST COASY COG3 COL16A1 COL18A1 COL1A1 COL1A2 COL3A1 COL4A1 COL4A2 COL4A5 COL5A1 COL5A2 COL6A1 COL6A2 COL6A3 COL8A2 COLGALT1 COMTD1 COX17 COX7A1 COXFA4L2 CPEB4 CPXM1 CREB5 CREBRF CRH CRISPLD2 CRLF1 CRYBG2 CRYZ CSF3R CSGALNACT1 CSH2 CSNK2A2 CSPG4 CTSC CXCL14 CXCR2 CXXC5 CXorf38 CYBRD1 CYFIP2 CYGB CYP11A1 CYP19A1 CYTH4 DAPK1 DCBLD2 DCN DCP2 DDB1 DDIT4 DDR1 DDR2 DDX59 DENND2D DEPDC1B DHPS DHRS2 DHRS4 DIMT1 DIPK1B DKK3 DLL1 DNAJB1 DOCK6 DPP7 DPYSL2 DVL3 DYRK1A EBF1 ECE2 EEF1B2 EEF2K EFEMP1 EFEMP2 EFHD1 EFS EGFL6 EGFLAM EGFR EHBP1 EHD2 EID2 ELF3 EMILIN2 EMP1 EMX2 ENPP2 ENSA ENTPD1 EOLA1 EPDR1 EPHA3 ERV3-1 ERVW-1 ESRRG ESYT1 ETFDH ETS2 EVA1A EVA1B EVA1C EXPH5 EXTL3 F3 FADS1 FAM107A FAM120AOS FAM13A FAM156A FAM162B FARP1 FASN FAT1 FBLN2 FBLN5 FBRS FBXO9 FCGRT FERMT2 FEZ1 FGD5 FGFR3 FHDC1 FILIP1L FKBP2 FKBP5 FLNA FMOD FNTA FOLR1 FOLR2 FOXF1 FOXO1 FRMD3 FRYL FSCN1 FTL FURIN FYN FZD4 GABRB1 GABRE GAS6 GDF15 GDPD1 GET4 GFOD1 GFRA2 GH2 GIMAP4 GINM1 GJA4 GLCCI1 GLDN GLRX GMCL1 GNE GNG12 GOLGA4 GPAA1 GPBAR1 GPBP1 GPC4 GPER1 GPSM1 GPX8 GRAMD2B GRB7 GRHL2 GRTP1 GUCD1 GULP1 H1-2 H2AC25 H2AC6 H2BC12 H2BC21 H2BC4 H2BC5 H2BC6 H2BC8 H4C8 HAVCR2 HBP1 HES1 HES4 HEYL HIGD1B HIPK2 HNRNPH1 HOOK2 HOPX HOXC6 HP1BP3 HSD11B2 HSD3B1 HSP90AA1 HSPA12B HSPB1 HSPB8 HTATIP2 HYAL2 IDS IER5 IFI27L2 IFI30 IFITM2 IFITM3 IFNGR2 IGF2BP2 IGF2BP3 IGFBP2 IGFBP3 IGFBP4 IGFBP7 IMPDH1 ING2 INHA INKA2 INMT INO80C INSL4 INSL6 IRAK3 ITGA1 ITIH5 ITM2C ITPR3 ITPRID2 IWS1 JAG1 JUP KAZN KCNK3 KLF9 KLHL5 KMT2C KRT23 KRTAP26-1 KYNU LAMA2 LAMA4 LAMB2 LAMC1 LAMC3 LAMTOR4 LARP1B LASP1 LCOR LDB2 LEFTY2 LEPROTL1 LFNG LGALS1 LGALS13 LGALS14 LGALS8 LHB LHFPL6 LILRB5 LIMS2 LIPG LMNA LNPEP LPAR1 LPCAT3 LPP LRP3 LRRC69 LTBP2 LTBP3 LTBP4 LYL1 LYPD6 LYPLA1 LYVE1 LZTS3 MAF MAFF MALL MAP1B MAP3K20 MAP3K6 MARK2 MATN2 MBD2 MFAP4 MFGE8 MFSD2A MGAT3 MGMT MMP23B MOB3B MORN3 MRPL34 MSRB3 MSX1 MT1E MTM1 MTMR4 MXD1 MXRA7 MYADM MYH11 MYL9 MYO10 MYO9A NAB2 NABP1 NCALD NCAN NCCRP1 NCKAP5L NCOA1 NDN NEBL NECTIN2 NECTIN3 NEK6 NES NET1 NEXN NFAT5 NFE2 NFIB NHSL3 NICOL1 NIN NIPAL1 NME4 NPC2 NRARP NRBF2 NSG1 NT5DC2 NUCB2 NUP153 NXN NYNRIN ODAD3 ODAPH OLAH OLFML2B OLFML3 OPN3 OPTN OSER1 OVGP1 OXTR P4HA2 PABPC4L PAFAH2 PAK1 PAK2 PALM PAMR1 PAPSS2 PAQR7 PARM1 PARP3 PARP4 PARVA PCDHGC4 PCGF1 PCOLCE PDE4DIP PDE8B PDE9A PDGFRB PDLIM3 PDPK1 PDPN PDZD2 PELI1 PEMT PFKFB3 PFN2 PGAP6 PGCKA1 PGM5 PHGDH PHLDA1 PHLDB1 PHLDB2 PHYHIPL PIEZO1 PIGH PIGU PIP5K1B PIP5K1C PJA1 PKN1 PKP3 PLAC1 PLCXD1 PLEKHA1 PLEKHA6 PLEKHB2 PLEKHH1 PLGRKT PLOD1 PLSCR4 PMP22 PNMT PODXL POLR3GL POTEF PPFIBP2 PPM1F PPP1R14A PPP1R14B PPP1R14C PPP1R3C PPP2R2B PPP4R2 PRCP PRKCA PROS1 PRRG4 PRRX1 PRSS23 PSG1 PSG11 PSG2 PSG3 PSG4 PSG5 PSG6 PSG7 PSG8 PSG9 PSMA3 PSMC4 PTH1R PTPN3 PTPRD PUDP PXDC1 PXDN RAB11FIP5 RAB23 RAB25 RAB3GAP1 RAB3IL1 RAP2A RAPGEF5 RARA RARRES2 RASAL2 RASGRP1 RASIP1 RASL12 RBBP6 RBM22 RBMS1 RBPMS2 RBX1 RCN3 RDX RELL1 RELL2 RENBP RFTN1 RGL1 RGL2 RGPD8 RGS10 RHBDF2 RHOBTB1 RHOBTB3 RHOQ RIPOR1 RIPOR2 RNASE1 RNASE12 RNASET2 RND3 RORA RPL14 RPS13 RPS6KA2 RPS6KA5 RRAS2 RSPO3 RYBP S100A11 S100P SCAPER SCNN1B SCRN1 SELENOM SEMA3A SEMA3B SEPTIN4 SEPTIN6 SEPTIN9 SERPINI1 SERTAD4 SGSM1 SH2B3 SH2D3C SH2D5 SH3BGRL SH3KBP1 SHMT2 SHROOM3 SIPA1L2 SLC16A10 SLC16A5 SLC22A5 SLC2A10 SLC2A11 SLC30A2 SLC3A2 SLC41A3 SLC4A2 SLC7A4 SLC9A9 SLIT2 SLIT3 SMAD3 SMAP2 SMARCB1 SMG9 SMS SMTN SNAI2 SNAP23 SNX10 SOX18 SOX4 SPARC SPATA13 SPCS3 SPDYE8 SPG21 SPIN1 SPIRE1 SPIRE2 SPON1 SPPL2A SPRED1 SPSB1 SPTAN1 SPTLC1 SPTLC3 SRPX SRR ST3GAL4 ST3GAL5 ST3GAL6 STAT3 STAT5B STC1 STEEP1 STK26 STRA6 STS STT3B STX11 STX5 SULF2 SVIL SYNM SYT11 TACC2 TAF1B TAF7 TAGLN TBC1D23 TBCB TBK1 TBX3 TCEAL3 TCEAL4 TCF4 TCHH TDG TEAD2 TEAD3 TEK TENT5A TESK2 TFPI2 TFRC TGFB1I1 TGFB3 TGFBI THY1 TIAL1 TIGD2 TIMP1 TIMP2 TINCR TIPE1 TLCD1 TLE5 TLR3 TM4SF1 TM9SF2 TMED4 TMEM140 TMEM256 TMEM35B TMEM40 TMEM50B TMEM98 TMF1 TMIGD3 TMT1B TNFAIP8 TNFRSF12A TNFRSF14 TNFRSF19 TNFRSF1B TNFRSF21 TNNT3 TOM1 TOR1AIP2 TPM2 TPPP3 TPST1 TRAF3IP2 TRIM25 TRIM8 TRNP1 TRPV2 TRPV6 TSC22D3 TSKS TSPAN17 TSPAN18 TSPAN4 TSPO TSTD1 TTYH3 TUBB2A TUBB2B TUFT1 TUSC1 TWIST1 TXK TXNIP UBA3 UBE2A UBE2D3 UBE2L6 UCHL3 UCK2 UGDH ULK1 USP27X USP33 VASN VAT1 VCAM1 VCAN VCL VEGFC VGLL3 VKORC1 VSIG4 VTN VWF WAC WARS1 WFDC1 WNT3A YIPF4 YIPF6 YTHDC1 YWHAH YWHAQ ZCCHC24 ZDHHC8 ZFAND6 ZMAT3 ZNF358 ZNF471 ZNF703 ZNF746 ZNF750 ZNF83 ZNF91 ZSCAN4

Column: bsr-41-bsr20210617.nxml--Node
Genes (308): ABCE1 ABL1 ACOX3 ACP1 ACSL4 ACTA2 ACTG2 ACTR3C ADAM12 ADAM15 ADAMTS1 ADCY3 ADCY4 ADGRA2 ADK AFF1 AGFG1 AGRN AGTR1 AHR AKTIP AMFR ANGPTL2 ANK3 AP1G2 APCDD1 ARAP3 ARHGEF2 ARHGEF6 ATF3 ATF4 ATP6V0C AXIN2 AXL B2M BABAM1 BET1 BIN1 BMP1 BST2 CAMK2G CAP2 CAPZA1 CASP4 CAV1 CAV2 CBX5 CCND1 CCND2 CCND3 CCNDBP1 CD36 CD44 CD81 CEBPB CHD2 CHMP5 CLK3 CLN3 CNN2 COG3 COL16A1 COL18A1 COL1A1 COL1A2 COL3A1 COL4A1 COL4A2 COL4A5 COL5A1 COL5A2 COL6A1 CREB5 CSF3R CSNK2A2 CTSC CXCR2 CYP11A1 DAPK1 DCN DCP2 DDB1 DDIT4 DDR2 DIMT1 DLL1 DNAJB1 DPYSL2 DVL3 DYRK1A EEF1B2 EEF2K EFS EGFR EHBP1 EHD2 EID2 ELF3 ENPP2 EPHA3 ESRRG ETS2 F3 FASN FAT1 FBLN2 FBXO9 FCGRT FERMT2 FEZ1 FGFR3 FKBP2 FLNA FMOD FNTA FOXO1 FRYL FSCN1 FURIN FYN FZD4 GAS6 GET4 GLRX GPC4 GRB7 HES1 HES4 HIPK2 HNRNPH1 HSD3B1 HSP90AA1 HSPA12B HSPB1 HSPB8 IFITM3 IGFBP3 IMPDH1 ING2 INO80C IRAK3 ITM2C ITPR3 IWS1 JAG1 JUP KMT2C LARP1B LDB2 LFNG LGALS1 LMNA LNPEP LPAR1 LRRC69 LTBP3 LYL1 MAF MAFF MALL MAP1B MARK2 MBD2 MMP23B MRPL34 MSX1 MTMR4 MXD1 MYH11 MYL9 MYO10 MYO9A NCALD NCOA1 NDN NEK6 NET1 NFE2 NME4 NUP153 OPTN OXTR PAK1 PAK2 PARVA PCGF1 PCOLCE PDE9A PDGFRB PDPK1 PELI1 PEMT PFN2 PHGDH PHYHIPL PIP5K1B PIP5K1C PJA1 PKN1 PPM1F PPP1R14A PPP2R2B PRKCA PSMA3 PSMC4 PTPRD RAB11FIP5 RAB25 RAB3IL1 RAP2A RAPGEF5 RARA RASIP1 RASL12 RBBP6 RBM22 RBMS1 RBX1 RDX RGL1 RGPD8 RHOBTB1 RHOBTB3 RHOQ RND3 RORA RPL14 RPS13 RPS6KA2 RRAS2 RSPO3 RYBP SCNN1B SEMA3A SERTAD4 SGSM1 SH3KBP1 SHMT2 SLC3A2 SLIT2 SLIT3 SMAD3 SMARCB1 SMTN SNAP23 SPARC SPATA13 SPTAN1 SPTLC1 SPTLC3 STAT3 STAT5B STK26 STT3B STX11 STX5 SVIL TAF1B TAF7 TAGLN TBCB TBK1 TBX3 TCF4 TDG TEAD2 TEAD3 TEK TESK2 TFRC TGFB1I1 TGFB3 TGFBI THY1 TIAL1 TIMP1 TIMP2 TLR3 TNFRSF1B TNNT3 TPM2 TRAF3IP2 TRIM25 TSC22D3 TSPAN4 TUBB2A TUBB2B TWIST1 TXK UBA3 UBE2A UBE2D3 UBE2L6 UCHL3 ULK1 USP33 VASN VCAM1 VCAN VCL VTN VWF WNT3A YIPF6 YTHDC1 YWHAH YWHAQ ZFAND6

Column: bsr-41-bsr20210617.nxml--Hub_Genes; bsr-41-bsr20210617.nxml--Hub_Genes_1
Genes (30): ABL1 ACTA2 ACTG2 CAV1 CCND1 CSNK2A2 DDB1 DVL3 EGFR FOXO1 FYN HSP90AA1 PAK1 PAK2 PDGFRB PPM1F PRKCA PSMC4 RBX1 RPL14 RPS13 SMAD3 SMARCB1 STAT3 STAT5B STX5 UBE2A UBE2D3 YWHAH YWHAQ

Column: bsr-41-bsr20210617.nxml--TF
Genes (30): ASH2L BMI1 CEBPD CUX1 E2F1 E2F4 EGR1 ESR1 FOXP1 HCFC1 LMO2 MYBL2 RCOR3 REST RUNX1 SIN3A SOX9 SPI1 SREBF2 SRY SUZ12 TAL1 TBX3 TEAD4 TP63 TRIM28 TTF2 YAP1 YY1 ZFX
